Paper: PMC4676617
Gene lists read by software from the paper's tables and supplementary files (Rummagene). Names were converted to human gene symbols, whatever the organism studied; row order is not kept.

Column: ott-8-3665.nxml--Gene
Caption: expression was performed by the ΔΔCT method. Genes and their primers are shown in **Table 1**  Primers used in this studySNAI1SNAI2ZEB1ZEB2SMAD2SMAD3TWIST1CDH1CDH2CK19VIMFAPFSPα-SMAMKI67GADD45ACDKN1ACDKN1BBCL2L11SMOPTCH1GLI1HIPGAPDH
Genes (22): BCL2L11, CDH1, CDH2, CDKN1A, CDKN1B, CXCL1, FAP, GADD45A, GAPDH, GLI1, KRT19, MKI67, PTCH1, SMAD2, SMAD3, SMO, SNAI1, SNAI2, TWIST1, VIM, ZEB1, ZEB2
